Paper: PMC7946870
Gene lists read by software from the paper's tables and supplementary files (Rummagene). Names were converted to human gene symbols, whatever the organism studied; row order is not kept.

Column: 41598_2021_Article_85094.nxml--Gene_name
Caption: translational modification such as oxidation and carbamidomethylation were also observed and presented in Table **4**  Oxidation and carboxymethylation sites as observed in high and low abundance goat milk proteinsLALBAINTERFERONABFABP3OVOL1ND5CSN3ABCG2CCR2LGBNPPCIGFBP3CSN2CSN1S1HSLHBA1CSN1S2PLZFHIST3H2BAKRT27ND6POLHIST2H3DHAVCR2LOC615237MYF6PRSS1OR2K2KRT14TARPITIH2HIST3H2BBSMC5HIST2H3ACEP78PTPRZ1PDZD9PRG4KRT1LAMC2EMILIN2KRT6AKRT6BFAM19A5KRT10KRT9GLB1L3HMCN1CEP152BMPR2HIST1H2BKCFL1H3FAHERC4AGTPBP1BLGOR51D1OXCT1HIST2H2BEVIMH
Genes (53): KRT27, H2BC26, KRT6A, H3C1, LIPE, CSN3, FUT1, H3C15, PRG4, PDZD9, TARP, CEP78, AGTPBP1, CCR2, IGFBP3, OVOL1, FABP3, GLB1L3, H3C13, H2BC12, HMCN1, CSN1S1, EMILIN2, CFL1, KRT14, NPPC, BMPR2, CEP152, CSN2, LAMC2, TAFA5, ZBTB16, KRT10, KRT1, ITIH2, OXCT1, MT-ND5, OR2K2, HAVCR2, H2BC21, PRSS1, MT-ND6, PTPRZ1, HBA1, SMC5, HERC4, VIM, KRT9, KRT6B, OR51D1, MYF6, ABCG2, LALBA
